Source: Rummagene, which extracts columns of genes from supplementary tables. Genes are given as human symbols even where the study used another organism, and not in the table's order.

Genes (7): CKM, LEUTX, MBD3L2, MYH3, MYH8, RPL13A, TRIM43
Column: elife-70341-fig5-figsupp1-data1.xlsx-Figure_5-figure_supplement_1-NanoString_Normalized_counts_for_Figure_5-figure_supplement_1B
Caption: Source data for Figure 5—figure supplement 1

Genes (13): CKM, DUX4, LEUTX, MBD3L2, MYF5, MYH8, MYOD1, MYOG, PAX3, PAX7, RPL13A, TRIM43, ZSCAN4
Column: elife-70341-supp4.xlsx-qPCR_primers-Unnamed_1
Caption: **Supplementary file 4**  Primer sequences.Table lists all primers for qPCR and bisulfite sequencing

Genes (6): MYH1, MYH2, MYH3, MYH4, MYH7, MYH8
Column: elife-70341-fig8-data1.xlsx-Figure_8-NanoString_Normalized_counts_for_Figure_8
Caption: Source data for Figure 8

Paper: PMC8789283
